Paper: PMC12067748
Gene lists read by software from the paper's tables and supplementary files (Rummagene). Names were converted to human gene symbols, whatever the organism studied; row order is not kept.

Column: 12967_2025_Article_6496.nxml-Table_1-Target_Protein
Genes (5): EGFR, PROM1, SRC, STAT3, ZNRF3
